Paper: PMC2965662
Gene lists read by software from the paper's tables and supplementary files (Rummagene). Names were converted to human gene symbols, whatever the organism studied; row order is not kept.

Column: pone.0013712.s008.xls-Sheet1-Unnamed_7
Caption: the discovery sample (see Figure S4 and Table S3 for the complete results, and **Table S4**)  Results from the QTDT association analysis with the discovery sample of 187 UK families. Displayed are the SNPs selected for genotyping in independent samples, including all SNPs achieving a nominal p-value<0.001 for any quantitative trait and other high ranking SNPs. Also displayed are any p-values<0.05.(0.02 MB XLS)  Click here for additional data file
Genes (14): CABLES1, CCDC178, CTIF, DLGAP1, DYM, EPB41L3, LAMA1, LOXHD1, MC5R, MYO5B, NEDD4L, PTPN2, SMAD7, ZNF519

Column: pone.0013712.s009.xls-QTDT_25_REP_SNPs-Unnamed_2; pone.0013712.s010.xls-S2_SingleSNP_CC-Unnamed_2
Caption: with QTDT whilst tests in the cases and controls were performed with PLINK (see **Tables S5**)  Complete results of the association analysis with QTDT in the independent UK and US families. Listed are the complete results of the association analysis performed in QTDT with the independent UK and US families. Also shown are the results of the analysis performed in all the UK families combined.(0.03 MB XLS)  Click here for additional data file
Genes (12): CABLES1, CTIF, DLGAP1, EPB41L3, LAMA1, LOXHD1, MC5R, MYO5B, NEDD4L, PTPN2, SMAD7, ZNF519
